Paper: PMC6876101
Gene lists read by software from the paper's tables and supplementary files (Rummagene). Names were converted to human gene symbols, whatever the organism studied; row order is not kept.

Column: 12859_2019_Article_3123.nxml--Breast_cancer_MIM_114480
Caption: multifactorial cancer diseases to perform case studies here. The results are showed in Table **4**  The prediction result of new cancer genesPMIDPDGFRBBCRNF1PTPN11CBLARHGAP26IL12RB2MAPK12TP53DOT1L
Genes (10): AXIN2 BRCA1 CAV1 DICER1 FOXO1 GPC3 NF1 PLAG1 PTEN WT1

Column: 12859_2019_Article_3123.nxml--Colon_Cancer_MIM_114500
Caption: multifactorial cancer diseases to perform case studies here. The results are showed in Table **4**  The prediction result of new cancer genesPMIDPDGFRBBCRNF1PTPN11CBLARHGAP26IL12RB2MAPK12TP53DOT1L
Genes (10): BLM CNKSR1 EXT1 MAPK12 NF1 PIK3C2A PIK3C2B PIK3R1 RAF1 TP53

Column: 12859_2019_Article_3123.nxml--Leukemia_MIM_601626
Caption: multifactorial cancer diseases to perform case studies here. The results are showed in Table **4**  The prediction result of new cancer genesPMIDPDGFRBBCRNF1PTPN11CBLARHGAP26IL12RB2MAPK12TP53DOT1L
Genes (10): FH GSK3B HRAS KRAS MLH1 MSH2 NFKBIB OAZ1 PIK3R1 STK11

Column: 12859_2019_Article_3123.nxml--Unnamed_7
Caption: multifactorial cancer diseases to perform case studies here. The results are showed in Table **4**  The prediction result of new cancer genesPMIDPDGFRBBCRNF1PTPN11CBLARHGAP26IL12RB2MAPK12TP53DOT1L
Genes (10): CTNNB1 EGFR FGFR3 HSPA1A MAD2L1 MAX MYC RNASEL STK11 TP53

Column: 12859_2019_Article_3123.nxml--Unnamed_9
Caption: multifactorial cancer diseases to perform case studies here. The results are showed in Table **4**  The prediction result of new cancer genesPMIDPDGFRBBCRNF1PTPN11CBLARHGAP26IL12RB2MAPK12TP53DOT1L
Genes (10): ARHGAP26 BCR CBL DOT1L IL12RB2 MAPK12 NF1 PDGFRB PTPN11 TP53
